Paper: PMC11150407 (part 1 of 37)
Gene lists read by software from the paper's tables and supplementary files (Rummagene). Names were converted to human gene symbols, whatever the organism studied; row order is not kept.

Column: 41467_2024_48953_MOESM1_ESM.pdf-6-20
Genes (25): ABL1, ASXL1, CBL, CEBPA, CSF3R, DNMT3A, ETV6, EZH2, FLT3, IDH1, IDH2, JAK2, KIT, KRAS, NPM1, NRAS, PTPN11, RUNX1, SETBP1, SRSF2, TET2, TP53, U2AF1, WT1, ZRSR2

Column: 41467_2024_48953_MOESM1_ESM.pdf-6-15
Genes (26): ABL1, ASXL1, CBL, CEBPA, CSF3R, DNMT3A, ETV6, EZH2, FLT3, IDH1, IDH2, JAK2, KIT, KRAS, NPM1, NRAS, PTPN11, RUNX1, SETBP1, SF3B1, SRSF2, TET2, TP53, U2AF1, WT1, ZRSR2

Column: 41467_2024_48953_MOESM1_ESM.pdf-16-0PR_002_Post-Therapy_HLA-DRB5
Genes (5): CD19, CD4, DNTT, HLA-DRA, ITGB3

Column: 41467_2024_48953_MOESM1_ESM.pdf-18-Unnamed_3
Genes (5): CD33, HLA-DRA, KIT, MECOM, PTPRC

Column: 41467_2024_48953_MOESM1_ESM.pdf-22-Unnamed_0
Genes (9): FBL, MYC, PA2G4, PABPC1, RACK1, RPL14, RPS10, RPS2, SERBP1

Column: 41467_2024_48953_MOESM6_ESM.xlsx-Table_S3-2-Unnamed_1
Genes (44): ACOT8, ACSL6, ACTN2, ACTN4, ARFGEF2, ATG10, ATP6V1E1, CDON, DUT, ECH1, FZD1, GAMT, GBP6, GPX3, GSN, H2AZ2, HEXIM1, HSD3B7, IFRD1, IL1R1, IL1R2, IL4R, IMP3, IMP4, KRT1, LMO2, LUM, MARCKS, POSTN, SLC12A3, SLC12A4, SLC34A3, SLC35A3, SSB, STARD3, STARD4, TGFB1, TLE3, TLE4, TSC2, TTC39A, UBE2I, UNC13B, WSB1

Column: 41467_2024_48953_MOESM6_ESM.xlsx-Table_S3-2-Unnamed_2
Genes (46): ABCG8, ACOT8, ACSL3, ACTN3, ACTN4, ACVR1, AMFR, AOC3, ARFGEF1, BRF2, CADM1, CD74, CIDEA, CTNS, DUSP2, DUT, EGF, EREG, F11, G6PD, GLCE, GSTM2, GUCY1A1, H2AZ1, HOMER2, HPCAL4, IL1R1, IL23A, JAG1, JMJD6, KLHDC3, KRT1, LYN, PCGF5, PDGFRB, PDHX, PPP1CA, PRKAB1, PRM2, PSENEN, PTPN1, SP110, SRP9, TLE1, TTC39B, ZBTB17

Column: 41467_2024_48953_MOESM6_ESM.xlsx-Table_S3-2-Unnamed_3
Genes (48): ACSL1, ACSL3, CACNA2D2, CADM2, CASP8AP2, CBX3, CCR1, CD2, CHGA, DIO1, DKK1, ECH1, ENTPD5, EPHA5, EREG, F10, GAPVD1, GSR, GSTM3, H2AZ1, HOMER1, HSPA1L, HUS1, IFRD1, JAG1, JAG2, KRT8, LIG1, LUM, MAPK10, MARCKS, MARCO, MX1, NINJ1, PEX14, PEX19, PLCL1, PSMB9, RAB2A, RHOA, RRAGD, SFMBT1, SP110, TM4SF1, TNFRSF12A, UNC5C, XPNPEP1, YIF1A

Column: 41467_2024_48953_MOESM6_ESM.xlsx-Table_S3-2-Unnamed_4
Genes (47): ACTN2, AFG3L2, AMFR, BIK, CADM3, CAV2, CD4, CHKA, DEK, ECH1, ERN1, FZD8, GAMT, GPX4, H2AZ1, HOMER2, ITIH5, JAG2, LEP, MALL, MED13L, MX1, NIN, NINJ1, NTNG1, P3H1, PC, PDAP1, PDE6G, PHYH, PTCH1, PTPN2, PUS1, RRAGD, RSAD2, RUNX1, S100A1, SLC12A2, SMURF2, SQSTM1, STARD7, SYTL2, TCF7L2, TNFSF9, UBAC1, VDR, XPNPEP1

Column: 41467_2024_48953_MOESM6_ESM.xlsx-Table_S3-2-Unnamed_5
Genes (49): ABCC8, ACSL1, ACTN3, AFAP1L2, ALYREF, APC, CCP110, CD7, CDC20, CNOT6, COL1A2, CYFIP1, DES, EGF, FBXW11, FDX1, GLA, GSR, HMGCS1, HSD3B1, IL4R, KCNJ8, KNL1, LAP3, MAPK13, MX2, NIN, PA2G4, PC, PEX14, PFN1, PPA1, PPP1R3C, RPL22, RRAGD, RSAD2, SIK1, SMURF1, TAP1, TFPI2, TGFB2, TXNRD2, UPB1, UQCRC1, VEGFA, VIP, WNT5B, YIPF6, ZPBP

Column: 41467_2024_48953_MOESM6_ESM.xlsx-Table_S3-2-Unnamed_6
Genes (50): ACTN1, ACTN2, ANXA5, ATF3, AXIN2, BAX, CCK, CDC20, CNBP, COL1A1, DIO1, F12, FDX1, FZD5, GSR, HIPK2, HMBS, HSPE1, HTR5A, IFITM3, IFRD1, IL2RG, JUN, KIF20B, KRT5, MAPK14, MT1E, MTHFD2, NBL1, NCOA6, OCRL, PC, PHF5A, PKLR, PML, PRG2, PSMB9, PSMC4, RAF1, RBP4, SDHD, SFRP4, SLAMF1, SLC12A2, SORD, SPARCL1, TAP1, TXNRD1, UPF3B, UQCRC2

Column: 41467_2024_48953_MOESM6_ESM.xlsx-Table_S3-2-Unnamed_7
Genes (50): ACSL1, ACSL5, ACTN1, AHNAK, AP3B1, ASS1, BAX, CADM1, CCT6A, CD160, CD9, CHFR, CNBP, COL1A1, COL1A2, CTH, DKC1, ECH1, EPB41, FES, GTF2F1, HSPA1A, HUS1, IL1R1, IL27RA, L1CAM, MAPK12, MX1, MYL4, PDX1, PML, PREB, PSMB9, PTCH1, RETREG1, SERPINE1, SGMS2, SLPI, SPINT2, TAP1, TES, TGFBR1, TNFSF9, TUBA4A, UBE2N, VAV2, WDR74, WNT5A, ZBTB10, ZW10

Column: 41467_2024_48953_MOESM6_ESM.xlsx-Table_S3-2-Unnamed_8
Genes (50): ACSL4, ACSL5, AKAP1, ATF3, ATP8B1, AXIN1, CALM3, CCT6B, CD9, CDC20, CDC25B, COL1A1, CXCL10, DDX39A, DEK, DIO2, EPHA2, FGL2, FZD7, GNL3, GPX8, IFITM1, IL1R2, ISCU, ITGBL1, KRT4, KRT8, MAPK13, MAPK8IP2, MGP, MYC, MYL7, NINJ1, NUP93, PAX4, PPP1CA, PSAT1, PSMB10, PSMC6, RALB, RASA1, RBCK1, RBX1, SCAMP1, SELENOS, STAU1, SUCLG1, TMCC2, UQCRC1, VEGFA

Column: 41467_2024_48953_MOESM6_ESM.xlsx-Table_S3-2-Unnamed_9
Genes (49): ACSL4, ACSL5, ADAM10, ADAM2, ADAM9, ADCY1, AKT1, CD2AP, CDK6, CDK9, CIDEA, CNOT2, COL5A2, CSNK1E, CXCL11, ELP4, EREG, GLA, HES1, HSPE1, ITGA4, ITIH5, KIF20A, LAP3, LIFR, MAPK14, MRPS18B, MTHFD2, NDUFS2, OLFM1, PC, PFN1, PML, PNP, PNRC1, PRKAA2, PRKCA, PTK2, RBP4, RSAD2, SCAMP3, SCD, SERPINE1, SPARCL1, SUCLG1, TARBP2, TP53, TRIM10, VIM

Column: 41467_2024_48953_MOESM6_ESM.xlsx-Table_S3-2-Unnamed_10
Genes (49): ABCC1, APBB1, APP, AQP9, ATF1, CCNL1, CCP110, CDA, CNOT4, CPEB2, DDX39A, DKK1, ENTPD7, GCG, GLRX, HEYL, HSPE1, IFI44L, KIF20A, MADD, MAPK11, MAPK14, MRTO4, MSH2, MTHFD1, MTHFD2, MUC1, MYH9, MYL9, OPTN, PEX11A, PEX12, PF4, PLAUR, POLE3, POLR3C, POLR3K, RETSAT, SCD, SCN8A, SDHC, SELENOP, SKI, SPMAP2, TNFRSF12A, UXT, VCAN, ZNF277, ZW10

Column: 41467_2024_48953_MOESM6_ESM.xlsx-Table_S3-2-Unnamed_11
Genes (47): ADAMDEC1, AQP3, ASF1A, ATF3, B2M, BYSL, C3AR1, CALM1, CCN1, CD2, CD209, CDC20, CYP1A2, DDX39A, DKK4, EPB41, FLT3LG, GDA, IFI27, KRT18, LAP3, MTHFD2, MYL1, NBL1, NDUFB4, NF1, PAX6, PEX13, PFN2, PLA2G2A, PMP22, POLE4, PPP4R2, PREB, PSMC3, RAB31, SAP30, SCD, SDHA, SHROOM2, SOX10, TNFRSF21, UBE2D3, UGP2, UQCR10, XYLT2, ZC2HC1C

Column: 41467_2024_48953_MOESM6_ESM.xlsx-Table_S3-2-Unnamed_12
Genes (47): ADCY9, ANP32E, AZGP1, CD9, CDK13, CNIH2, COL3A1, COL9A1, CSNK1D, CYFIP2, CYP1A1, CYP39A1, EGR1, EPB42, FEZ1, GBP2, GLRX, GSTZ1, IL10RB, LAS1L, LPAR6, LRP1, MAFB, MARCKS, MPO, MXRA5, MYC, MYL2, NCOR2, NOCT, NOD2, PDHB, PEX14, PEX16, PSMC4, PSMC6, RBX1, RETN, SATB1, SCG2, SLA, SRSF6, SULF2, TARS1, TMX1, TOB1, TRIM14

Column: 41467_2024_48953_MOESM6_ESM.xlsx-Table_S3-2-Unnamed_13
Genes (48): ABAT, AQP3, ASCL1, BMP2, C3AR1, CDK4, CDK5R1, CLDN3, COL5A2, CYP39A1, DCBLD2, DCP1A, EGR2, EIF1B, ELANE, EPHA2, ETHE1, FAS, GHITM, GLRX, GPD1, GPD1L, HMBS, HNRNPD, IFI27, ISL1, KAT2A, MT1E, MTNR1A, MXI1, MYC, MYL9, NOD1, NUP98, PPIF, PPP1R3C, PRSS2, PSMC4, PTPN11, RACGAP1, RB1, RBCK1, RER1, SCGB1A1, SERPINE1, UQCR11, WLS, ZC2HC1C

Column: 41467_2024_48953_MOESM6_ESM.xlsx-Table_S3-2-Unnamed_14
Genes (50): ADAM17, ALDOC, ANP32E, APC, ARAF, ASF1B, BACH1, C4BPB, CDA, CDO1, CLNS1A, CNTFR, COX8A, CRAT, CTH, DNTT, DPYSL4, FKBP5, FYB1, G6PC2, GBP4, GLS2, GPD2, HNRNPD, HS6ST2, IDO1, IFT88, IL2RG, JAG1, MCM4, MYB, MYL3, NHP2, PFN1, PPARD, PREX1, PROK2, PROS1, PSMC2, RETN, RTN4RL1, SBNO2, SCGB1A1, SELENOW, SERPINE1, SLCO2A1, SOAT2, TAGLN, TOB1, TRAFD1

Column: 41467_2024_48953_MOESM6_ESM.xlsx-Table_S3-2-Unnamed_15
Genes (47): ACHE, ADCY2, ATF3, BAX, CCN5, CCNK, CDA, CDC27, CHST12, CLU, DHCR7, DPEP3, EGR3, FGFR1, GCK, ID1, IFITM2, IL2RG, IL6ST, KIF20B, LRP1, MAL, MCM5, MSR1, MTHFD2L, MUC1, MYL4, NOTCH3, PAM, PDLIM1, PPOX, PRCP, PRDM2, PRKCG, RBP1, SCN10A, SEC24D, SERBP1, SKAP2, SLC27A2, ST3GAL4, SURF1, TCF7, TP53, TRIM14, TYK2, UQCR11

Column: 41467_2024_48953_MOESM6_ESM.xlsx-Table_S3-2-Unnamed_16
Genes (48): ABCA1, APP, ATP6AP1, ATP6V0D1, CBLB, CD9, CES1, DCTPP1, EGFR, EI24, GAPDHS, GAS1, GLA, GLRX, HNRNPC, HNRNPU, HPGD, ID3, IDI1, IFITM3, ITIH1, LY6E, MEST, MYB, NOTCH1, NPTXR, NRP1, OSMR, PARD6G, PCDHB1, PDCD4, PEX11G, PPARD, PPARGC1A, PRKCH, PSMD9, PTPA, RAN, RETSAT, S100A4, SERPINE1, SST, ST8SIA4, STK38L, TFPI, TOB1, UGP2, VPS28

Column: 41467_2024_48953_MOESM6_ESM.xlsx-Table_S3-2-Unnamed_17
Genes (50): ABCG4, ARFIP2, ATF3, ATP2C1, BSG, CCN2, CCNF, CD207, CD69, COL12A1, COMP, CTH, CYP1A1, EGLN2, ENPEP, ERGIC3, FDFT1, FGL2, GADD45B, GEMIN4, HNRNPD, HSP90B1, ID2, IFITM2, IL2RB, ITIH1, MXI1, MYC, MYL12B, NDRG1, NIP7, NOTCH2, NRP2, NUP205, PCNA, PEX11A, PF4, PRKCB, RABGAP1L, RB1, RETSAT, SCG5, SLC5A6, SQSTM1, SYT13, TFPI, TNFRSF1A, TNFSF15, TOMM70, TP53

Column: 41467_2024_48953_MOESM6_ESM.xlsx-Table_S3-2-Unnamed_18
Genes (48): ACADSB, ACOT2, ACTB, ADCY6, ADGRA2, ALDH8A1, ASB7, BATF3, BMPR1A, CCN1, CCN5, CDC27, CDKN2AIP, CLU, CYFIP2, DPYSL4, E2F1, FBLN5, FZD5, GADD45A, GHRL, HLA-A, HNF1A, IFITM3, LAMP2, MAML2, MPG, NOD1, NOLC1, NOP2, NQO1, NRP1, NUMB, PLK1, PLK4, POLR3G, RAN, RNF4, RTN1, SEC24D, SERPINE2, SLC23A2, SPDEF, SQSTM1, STAM2, TAGLN, TARS1, TNFRSF1B

Column: 41467_2024_48953_MOESM6_ESM.xlsx-Table_S3-2-Unnamed_19
Genes (50): ABAT, ABCA3, AKT1, AKT2, APP, BCAR3, BCR, CAPN5, CCND3, CDKN2D, CELSR1, COPE, COX7A2L, CPEB3, DAP3, DTNA, DTX1, EWSR1, FKBP4, GABARAPL1, GLA, GNG2, HES1, HLA-G, HSD17B7, ITIH4, LEF1, MXI1, NOLC1, OPTN, PEX11B, PLK2, PMM2, PNN, RHCG, RNMT, RXRA, SAMD9, SCG3, SF3B3, SFRP1, SLC11A2, SLC1A4, SNCG, SPCS1, SUCLG2, TIAL1, TLR2, UBE2L6, VIPR1

Column: 41467_2024_48953_MOESM6_ESM.xlsx-Table_S3-2-Unnamed_20
Genes (49): ADCY9, AKT3, ANTXR2, BMPR2, CDO1, CFL1, CHEK1, CHRM4, CNTFR, CRABP1, CSF1, CUL1, DPYSL3, E2F2, EGR3, ERP29, EXOSC8, FDFT1, HAX1, HDAC5, HERC3, HLA-E, HNRNPU, IAPP, KLF10, LATS1, LDB1, LEF1, LPL, MTA1, NDUFA6, NOC4L, PARN, PSMB10, RABGAP1L, RALA, RNF144B, S100A13, SIAH2, SKAP2, SLC27A2, SLC46A3, SRPX, STOM, STX16, SUPV3L1, TALDO1, TOB1, XBP1

Column: 41467_2024_48953_MOESM6_ESM.xlsx-Table_S3-2-Unnamed_21
Genes (48): ABCA3, ABI3BP, AKR1D1, AKT2, APP, BTRC, CAPN2, CHEK1, CHST8, COX8A, CRMP1, CXCL10, CXCL16, DTX2, EIF1, FASTKD4, GADD45B, GPR183, GRINA, GTF2B, HOXB1, IFITM1, INSM1, MAP3K7, MIF, NHLH2, NOLC1, NOTCH4, PNP, POR, PRNP, RACGAP1, RETSAT, RPL3L, SCAF8, SDAD1, SERPINE1, SLC35B2, SPDEF, SPOCK2, SPRR3, ST6GAL1, STC1, SUCLG1, TES, TMED10, TPX2, ZMIZ1

Column: 41467_2024_48953_MOESM6_ESM.xlsx-Table_S3-2-Unnamed_22
Genes (49): ACAT2, ADH1C, AKT2, APOL6, ARF1, ATF3, CCDC88A, CCND1, CDCP1, CHST2, CLPB, COG2, CRABP2, CRAT, CRYBG1, EGR3, EHD1, FYB1, FZD4, GLRX2, HK2, HNRNPR, HSP90B1, IL1B, ITIH3, NOTCH1, NUP205, OGDH, PAK4, PDGFA, PLG, PPBP, PRKCA, PRSS3, PSEN2, RACGAP1, RAD54L, RETSAT, SH2B2, SNCA, SPI1, SPOCK1, SRPRB, STOM, TYMS, UBE2D3, UBE2L6, XBP1, ZMIZ1

Column: 41467_2024_48953_MOESM6_ESM.xlsx-Table_S3-2-Unnamed_23
Genes (50): ABCA1, ADCY6, AKT1, AKT3, ATXN2, AURKA, B4GALT1, BCL10, BIN1, CDC27, CHEK2, CHRNA5, CXCL11, DCX, DTX4, EXOSC5, EXT1, FGL2, FOSL2, FSTL1, GADD45G, HDAC11, HERC6, HSD17B4, KHSRP, MAFF, MEP1A, MEST, NFE2, OXSR1, PEX11A, PHB2, PHKA2, PITX2, PPP1R15A, RELA, RETSAT, S100A10, S100A12, SAMD9L, SERPINE1, SGMS1, SH3BGR, SMPX, ST14, TUBG1, UBE2L3, UCK2, VLDLR, XBP1

Column: 41467_2024_48953_MOESM6_ESM.xlsx-Table_S3-2-Unnamed_24
Genes (50): ALG1, ALOX12B, APOBEC3F, AQP9, ARID4B, B2M, BCL11B, CCN2, CCNF, DLL1, EXOSC10, FAM120A, FGF22, FOSL1, FOSL2, HAS2, HDAC2, HNRNPU, HPGD, IFITM3, IPCEF1, IRF1, LRPAP1, MDGA1, MTRR, MYC, NCAPH, NEUROG3, NPFFR2, NR0B2, OMD, PBX2, PLSCR1, PMVK, PNP, PPRC1, PRF1, PROC, RNF31, RPL18, SASS6, SLC11A2, SLC23A2, SNAP23, SNRPD1, ST3GAL5, STS, THY1, TNNC1, WWTR1

Column: 41467_2024_48953_MOESM6_ESM.xlsx-Table_S3-2-Unnamed_25
Genes (50): ADH1C, ALOX15B, AMMECR1, APOBEC3G, AQP9, ARPC5L, C4BPB, CALML5, CCN1, CDH1, CROCC, CTNNB1, E2F1, EXOSC7, EXT1, FOXA2, GABARAPL2, GADD45A, GLI1, GNB2, GPR183, H1-0, HERC6, HPN, ISCA1, JAG2, LFNG, LONP2, MYC, NET1, PEBP1, PLPP1, ROCK1, RPL9, SC5D, SIAH2, SLAMF7, SLC35B1, SLC38A2, SLC6A6, SMAD2, SOD1, TAF1C, TATDN2, TCOF1, TIPIN, TNFRSF21, VPS4B, VTN, XRCC3

Column: 41467_2024_48953_MOESM6_ESM.xlsx-Table_S3-2-Unnamed_26
Genes (50): ANK1, APBB2, APH1A, ATOX1, B2M, CDC42SE2, DTNA, E2F8, ECI1, ETS2, EXOSC5, EXT2, EZR, GADD45B, GLRX, GLS, HIF1A, ICAM4, IGF2, IL7, KLF10, LAMP3, LCAT, LYPD3, MAL2, MAML1, MAP2K3, MYC, NAPA, ODC1, PCSK2, PES1, PLPP3, PRKCD, PSMD7, RXRG, SATB1, SERPINA5, SERPING1, SIAH2, SKIL, SLC35B2, SLC5A5, SULT2B1, TALDO1, TSPYL2, TUBA3C, VASP, XRCC5, ZNF707

Column: 41467_2024_48953_MOESM6_ESM.xlsx-Table_S3-2-Unnamed_27
Genes (49): AKAP4, ALDH7A1, AMOT, AQP3, AQP7, ARRB1, BCAN, BTC, CCRL2, CD1D, CLP1, CLTC, CUL1, CXCL6, DMPK, E2F2, ELL2, FDPS, FZD8, GBP4, HIF1A, IARS1, IFIT2, IL6, ITIH1, LGMN, MAP3K7, MGST3, MYC, PCSK9, PLA2G4A, PLAAT3, PLK4, PNP, PRKCB, PSMD8, PTK2, RETSAT, RMDN3, RNH1, SLC23A1, SOD2, SPOP, ST14, STX5, STXBP1, TMEM50A, TRIO, VPREB1

Column: 41467_2024_48953_MOESM6_ESM.xlsx-Table_S3-2-Unnamed_28
Genes (49): AKAP7, CBFA2T3, CCN1, CCND1, CFP, CHST1, CLGN, CLTA, CLU, CMBL, CXCL13, DLST, DPYSL2, E2F3, EHD1, EPSTI1, EXOSC9, F13B, FIS1, GADD45A, GADD45B, HSD17B4, ICAM1, IKZF2, ITSN1, LALBA, MAP3K6, MRPL15, MVB12A, NFIL3, NT5C, NXF1, OVOL2, PLK1, PMM1, PSEN2, PSMB10, RIBC2, SCAF4, SEC11A, SNRPD3, SPTBN1, TENT5C, THBD, TNNT2, TRAF2, WNK4, XBP1, XRCC6

Column: 41467_2024_48953_MOESM6_ESM.xlsx-Table_S3-2-Unnamed_29
Genes (50): ACSS2, ARID5B, ATP1A1, ATP6AP1, B2M, BATF2, BCL2L11, CCND2, CCSER2, CD9, CHST2, DDX18, DLL1, E2F4, ENO3, FERMT2, FGF17, GRB7, HSD17B6, IARS1, ICAM1, KEL, KIF5B, LDLR, LPAR1, MRPL11, MSRA, NFS1, NPHP1, NUMA1, OVOL2, PCSK1, PDHB, PDZK1, PEF1, PLK1, PLK3, PLSCR1, POR, RAE1, SDC1, SHH, SIAH1, SLC2A4, SNCB, ST3GAL6, TNF, WWTR1, XRCC6, ZC3H12A

Column: 41467_2024_48953_MOESM6_ESM.xlsx-Table_S3-2-Unnamed_30
Genes (47): APOH, BRCA1, C2, CCND3, CHAC1, CHST2, CMTR1, CYB5R3, DMP1, DTNB, EDEM1, EGFR, GADD45A, GCLC, GNAI1, H1-0, HES1, HES6, HEY2, HSD17B4, IDH1, IER2, IKZF4, IL17RB, IL3RA, KCNMB2, LDLR, LMNA, MEP1A, MYD88, PDZK1, PEX26, PLK4, SDC2, SERPING1, SLC2A2, SLC6A8, SMAD3, SMC4, SNRPD2, ST8SIA4, STRN, STX3, TEKT2, TNNC1, TUBG1, UCK1

Column: 41467_2024_48953_MOESM6_ESM.xlsx-Table_S3-2-Unnamed_31
Genes (49): ADAD1, ARPC3, BANF1, BCL2L11, CAT, CD79A, CFB, CH25H, CPOX, FAS, FBN1, FDFT1, FZD2, GATA1, GBP2, GSTK1, HEY1, HOXB9, ICAM4, IL12B, IL17RB, IL2RG, LGMN, MSX1, MTHFR, NAPG, NKD1, NPM1, PIAS1, PLA2G4A, PLK1, PLK2, PRDX3, PSMD3, PTGDS, RXRB, SDC1, SDC2, SLC6A9, SMAD5, SMC3, SRP14, SSPN, STAG1, SULT2B1, TGIF1, TNNC2, TUBG1, WNT2

Column: 41467_2024_48953_MOESM6_ESM.xlsx-Table_S3-2-Unnamed_32
Genes (50): ABR, AR, BCAM, BSG, CD302, CD79B, CFB, CHST3, CSNK2B, DHFR, DNTTIP2, ELL2, EXOSC4, EZH2, GATA3, GBP4, GJB3, GNE, GRB2, GRPEL1, HLA-A, HSD17B7, ICAM5, IDH2, IGF1, IL12RB2, IL9R, INS, JUNB, LEFTY2, LONP1, MAP2K5, MRPL3, NOP16, OPHN1, PAK1, RBPJ, RXRA, S100A11, SCARF1, SKP1, SLC6A14, SNAI2, SNRPD1, SPON1, SQLE, STK25, STX12, SURF1, TIMP1

Column: 41467_2024_48953_MOESM6_ESM.xlsx-Table_S3-2-Unnamed_33
Genes (49): ABCA2, ADIPOR2, ALCAM, AP2S1, CCND2, CFD, CFH, CHST6, DMAC2L, DPP4, EPB41L2, EPHX2, EPSTI1, ERCC2, EXOSC2, GABARAPL1, GRB2, H1-2, HLA-B, ICAM1, IER5, IGSF1, INPP4B, IRF9, ITGAV, JAM3, LXN, MYC, NOG, OCEL1, PDK4, PEMT, PIPOX, POP7, PRMT3, RPS19, SLIT1, SNX2, SPARC, STAG1, SULT2B1, TEX15, TMEM9B, TNFSF10, UBE2L6, UCHL5, VPS37D, WNT6, ZFPM2

Column: 41467_2024_48953_MOESM6_ESM.xlsx-Table_S3-2-Unnamed_34
Genes (49): ALOX15B, BATF2, CCND1, CDK5RAP2, CEL, CFB, CHST4, EXOSC1, EZH1, FASN, FDPS, FFAR2, FOXO1, FRAT1, FTL, HLA-G, HPRT1, ICAM2, IER3, IFNGR2, IGFBP5, IL6ST, JPT1, LAMP2, LONP2, MAF, NEDD4L, NMT1, NRCAM, NTHL1, OXTR, PIN1, PLEK2, PLK1, PMM1, PSMD1, PTP4A3, RPL39, SLC6A6, SPARC, SPP1, TALDO1, TENT5C, THY1, TIMM17A, TNFSF11, TPX2, VPS37B, YKT6

Column: 41467_2024_48953_MOESM6_ESM.xlsx-Table_S3-2-Unnamed_35
Genes (49): ATP6V1C1, BCL2L10, CCND2, CD14, CDCA3, CEP72, COPZ2, CPB2, CTPS1, CX3CL1, CYP4F2, ENO2, EPB41L2, GFUS, GMFB, HLA-C, IFI44, IKZF1, IL12B, ITSN1, KDM7A, LAMTOR5, MSX1, MYL12A, NEK7, NKX6-1, PDGFB, PGLYRP1, PTGES, RPL14, RPL39L, RXRG, SCGN, SKIC3, SLC2A1, SLC6A8, SMAD1, SQLE, SREBF2, STAM2, STAT5A, STX7, SUPT5H, TFB2M, TNFSF10, TP53INP2, UCK2, UNC119, VAMP8

Column: 41467_2024_48953_MOESM6_ESM.xlsx-Table_S3-2-Unnamed_36
Genes (49): ABCA2, ADGRG1, AKT3, AP2S1, APPBP2, BAZ2A, CFH, CMKLR1, COL2A1, DECR1, DHX16, DUSP5, E2F5, EFNA5, ENO1, ESR2, EZH2, FASLG, GCLM, GNG11, HEY2, HPN, HSPA4L, IL12A, KIFAP3, KLF10, MLLT11, MYL11, MYLK, NBN, NCOA3, NIBAN1, NOP14, OLR1, PARP14, PAXIP1, PF4, PIAS2, PTGES, RBPMS, RPL18, SC5D, SDCBP, SLC22A4, SLC6A12, SUPV3L1, TCN2, TENT5A, TFRC

Column: 41467_2024_48953_MOESM6_ESM.xlsx-Table_S3-2-Unnamed_37
Genes (46): AIMP2, ATF5, ATP4A, BCAM, CDCA8, CEP192, CFI, CREBBP, CRLF2, DAPP1, EDN1, ENO2, EPRS1, GJA1, H1-6, HEY1, HSPB1, IDH1, IGF1, IGFBP1, IL10, IL11, ISCA1, JAG1, KMT5A, LATS2, MAK, MGST3, NKX2-2, NPTX2, PDHA1, PFKP, PLCG1, PREP, PRKCE, SCN1B, SDC1, SLC22A5, SMAD7, SULT2B1, TDRD7, TNNT1, TSPAN7, TXN, XRCC6, YKT6

Column: 41467_2024_48953_MOESM6_ESM.xlsx-Table_S3-2-Unnamed_38
Genes (47): ABCA3, ANXA4, ATP5F1D, CCR2, CFH, DLG4, DVL2, DYRK1A, ENO1, ENO3, EPB41L3, FGF6, GFUS, HSPA4L, IGF2R, IL18R1, ISG15, JPT1, JUN, LGALS1, LGMN, LYN, MLLT10, MRPL15, MYBBP1A, NKX2-5, NKX6-1, NT5C3A, PARP12, PCYT2, PDGFB, RAPGEFL1, S100A10, SCUBE1, SLC6A6, SMAD6, SMC6, SMS, SRXN1, STAG3, SYNPO, TFRC, TMED2, TNNT2, TOMM70, TSPAN4, TSPYL2

Column: 41467_2024_48953_MOESM6_ESM.xlsx-Table_S3-2-Unnamed_39
Genes (47): ACSS1, ANKH, ANPEP, ARFIP1, CCNA1, CNTFR, COX6C, CYP27A1, CYP51A1, DUSP4, EDN1, EGR3, ENO2, GATA3, GNPAT, GSTK1, IFI44, IL13, ITPA, KCNH2, KLHDC8A, LSP1, LYN, MGST3, MYC, MYLK, NUMA1, PAK3, PKHD1, PLPP1, POM121, PPM1A, PREP, PRKCA, PRKDC, PSME3, RAPGEFL1, RBPJ, RCL1, RHOF, SMTN, SRPK1, TBK1, TMEM8B, TSKU, VAMP8, XBP1

Column: 41467_2024_48953_MOESM6_ESM.xlsx-Table_S3-2-Unnamed_40
Genes (44): ABCA1, ACKR5, ACVRL1, AIMP2, ANXA13, ARPP19, ATP5F1E, C3, CCL24, CCR1, CDSN, CTBP1, DUSP1, F2R, FKBP1A, FLOT2, GDE1, GRWD1, HNF1A, HPRT1, IDH1, IGFBP2, IL10RA, KIF1B, LRPPRC, MT2A, NEUROD1, NR1D2, PARP14, PDGFB, PLA2G7, PLSCR1, RRP8, SERPINH1, SMC4, SOX3, SOX9, SRP19, THEM4, TNNT3, TXN, VNN1, WFS1, WNT1

Column: 41467_2024_48953_MOESM6_ESM.xlsx-Table_S3-2-Unnamed_41
Genes (45): ABCA6, ATP6V0A4, BANK1, BIN1, C2, CCNO, CENPE, CLPS, CS, CSF3R, CTSC, DUSP2, ECI2, EDEM1, EPRS1, FUCA1, GABARAPL1, GJA1, GSPT1, HIF1A, ICAM4, IGFBP6, IL10, JUP, KCNN4, MEP1B, MGST1, MOV10, NCSTN, NDUFAF4, NMT1, PLAC8, PLAU, POR, PRKAR2A, PRKAR2B, RHOH, SIGMAR1, SLC26A2, SLC35D1, SMAD7, STMN1, SULT1A1, TJP1, TP53INP1

Column: 41467_2024_48953_MOESM6_ESM.xlsx-Table_S3-2-Unnamed_42
Genes (46): ABCA4, ANLN, BCL10, CHST2, CMKLR1, CXCL9, CYP2S1, DCUN1D1, EMP1, EPHX1, GABBR1, GADD45B, HTRA1, IL15, INPP5F, ISG20, JUN, LIPA, LRPPRC, LSS, NABP1, NFKB1, NGLY1, PDGFA, PKIA, PLAC1, PLCG1, PRDX3, PRDX4, PRDX5, PRKCD, RAD17, RHOF, RNPS1, SERPING1, SKP2, SLC29A2, SMC2, SMC3, SOX9, TFRC, TMEM8B, TPD52, TSC22D1, TSG101, XIAP

Column: 41467_2024_48953_MOESM6_ESM.xlsx-Table_S3-2-Unnamed_43
Genes (41): ATP6V1B1, AVPR1A, C3, CACNA1B, CCL20, CCL22, CENPF, CSF2, ENG, EPHB4, EPHX1, FARSA, GADD45A, GLUD1, GSPT1, HMOX1, HPRT1, IDH2, IL15, INSIG1, KIF2C, LIF, LIPE, MON2, NCAPH2, PARP12, PDK3, PIAS3, PITPNB, PLAT, POM121, PRDX4, PRDX6, PSME2, SFN, SLC30A10, SLC30A5, SSPN, TSPAN1, VAV2, XPC

Column: 41467_2024_48953_MOESM6_ESM.xlsx-Table_S3-2-Unnamed_44
Genes (43): ABCA5, ALDH6A1, APOD, BNIP3L, C2, CCL22, CLDN11, COX17, CRYAB, CSF1, ENO1, EZH2, GATA1, GRPEL1, HHEX, IER3, IFI30, IGF2R, IL16, INCENP, INPP4B, LSM1, MYBL1, NOP56, PDK1, PLAUR, PLSCR1, PPP4C, PRDX5, PTCH1, PTGES, PTGFR, RAB27A, SAT1, SET, SLC22A12, SPHK1, SSPN, TMPO, TNFRSF12A, TPSAB1, TRIM33, UROS

Column: 41467_2024_48953_MOESM6_ESM.xlsx-Table_S3-2-Unnamed_45
Genes (42): ABCA1, ARL6IP1, C3, CCL20, CDC6, CDKN1C, CEL, CFD, CFTR, CPAP, DLG1, DUSP2, EBI3, EEF2, EPHX2, FDXR, GPI, HGF, IL13, LGALS3, LIF, MAGEE1, MAP2K6, MIOX, MPHOSPH10, MT2A, PDK3, PEMT, PNMT, PRDX2, PROCR, PSME1, PTPRC, RPL6, SCN1B, SCP2, SLC19A2, SLC6A12, SQLE, SYNCRIP, TMEM97, UBE2J1

Column: 41467_2024_48953_MOESM6_ESM.xlsx-Table_S3-2-Unnamed_46
Genes (42): AK1, AP2M1, APOE, ATP5ME, AVPR1A, C9, CDC14B, CLDN15, FABP5, GABRA3, GBF1, GREB1, HDAC1, HMOX1, HSPA4L, HYCC2, IER3, IFI30, IL10RA, IL18, ITPK1, LIF, LSM4, LYPD3, MIF, NAT1, NMT1, NR0B2, PAFAH1B1, PHB1, PHB2, PIK3R5, PRDX1, SELL, SPARC, STMN1, SYNCRIP, SYNJ2, TNS1, TPI1, VAMP5, VEGFC

Column: 41467_2024_48953_MOESM6_ESM.xlsx-Table_S3-2-Unnamed_47
Genes (42): ABCA8, ACAA1, ACTR3, AKR1A1, ALDH3A2, ARHGEF2, CFB, CFP, CLDN14, COX7C, CRISP2, CSTF3, DST, EDN2, EIF2S3, ELK4, FN1, FUCA1, FURIN, H1-0, HMOX2, IL18, ITPK1, KCNMA1, LTA4H, MYBL2, MYOF, PDIA6, PLSCR1, PPAN, PRDX2, PSME2, PWP1, RHOB, RPL36, SCHIP1, SLC19A1, SLC6A3, SPHK1, STMN1, TNF, TUBB2A

Column: 41467_2024_48953_MOESM6_ESM.xlsx-Table_S3-2-Unnamed_48
Genes (44): A2M, ABCA9, ABCC5, AK3, AP2B1, ARHGEF3, BARD1, C5, CLDN19, COX7B, CTNNB1, CTSB, CXCL1, DDAH1, DDX4, DECR1, DUSP3, DUSP6, EIF2S1, EMP3, ENO3, FASN, HLA-DRB1, HLA-F, IPO4, JUN, KRT13, MBP, MYBL2, MYOF, NME1, NMI, P4HA1, PMEPA1, PSME1, RHOB, RPL34, RRP9, SFN, SLC22A1, SMAD7, TSPAN5, VEGFA, VNN1

Column: 41467_2024_48953_MOESM6_ESM.xlsx-Table_S3-2-Unnamed_49
Genes (44): ABCC8, ACE, ACTL7B, ACTR2, ANKH, ANXA2, AR, BARD1, BHLHE40, CFH, CNP, CTSB, DUSP5, EMP2, EXOC4, FGF18, GAB2, H4C3, IER5, IL2RG, JUNB, LGMN, M6PR, MRPS15, MYLK, P4HA1, PCBP1, PDIA5, PTK2, RAPGEF6, REEP6, RHOB, SLC35D1, SNAI2, STAT5A, TACR3, TBK1, TCF19, TCL1A, THBS1, TLR2, VEGFA, WDR43, XPC

Column: 41467_2024_48953_MOESM6_ESM.xlsx-Table_S3-2-Unnamed_50
Genes (43): AAAS, ACSM1, ARFGAP1, ARTN, CLDN18, COG2, COL2A1, CS, CXCL3, CYP27A1, DHCR24, DUSP6, EEIG1, ERMAP, ETFBKMT, FASN, GFI1, GJA5, IFI35, IL1B, ISG20, JUP, KCNMB1, KPTN, KRT13, LGALS3BP, LIF, LYN, MAOB, NKX3-1, PPARG, PRDX1, PTPN11, PTPRE, RPS12, RRP9, SDC2, SLC20A1, SS18, TMEM97, TPI1, TUBB, VEGFA

Column: 41467_2024_48953_MOESM6_ESM.xlsx-Table_S3-2-Unnamed_51
Genes (43): ALDH3A1, AMPH, APOD, ARHGEF6, ARHGEF7, ATP6V0A1, CCL20, CCNA1, CRLF1, DGUOK, DUSP1, DUSP6, FDXR, GSPT1, HIF1A, IFI35, IL1A, IRAK4, KCNN1, KLK10, LTBP2, MMP7, MRPS12, MVD, NME1, P4HA2, PEX2, RAB4A, RABEPK, RHOD, SLC19A2, SLC2A5, SLC6A8, SOCS3, SRPRB, STAM, SULT2B1, TACR1, TLR1, TLR7, TMEM97, UPF1, VEGFB

Column: 41467_2024_48953_MOESM6_ESM.xlsx-Table_S3-2-Unnamed_52
Genes (42): ABCC4, ACAT1, ADAM10, AMACR, AMPD3, ANXA1, ANXA5, ARPP19, BCL2L1, CCNG2, CDC6, CDC7, CDK7, CDR2, CENPE, COL3A1, EEIG1, EIF4G1, EIF5, EMP3, FNTA, GMCL1, HSPD1, IER3, IFIT2, IL10RA, IL12B, LTA4H, MPC2, MYBPC3, OSTC, PLPP3, PRDX4, PTPRC, RAPGEF5, SDC3, SOCS1, TFF3, TLR2, TNFRSF1A, TRIB3, UMPS

Column: 41467_2024_48953_MOESM6_ESM.xlsx-Table_S3-2-Unnamed_53
Genes (42): ACRBP, ADH7, ARCN1, ATF5, CD38, CDC6, CP, CTSB, DEPDC1, EMP1, FN1, GNPAT, HYOU1, IFI30, IL18R1, IL1B, KLK10, KLK11, MMP14, MMP8, MRAP, MYOG, NCR1, NELFE, PEX5, PMEPA1, PNO1, PPT1, PRDX3, PTGFR, RABGAP1, RAD51C, RHOG, SMS, SRM, STK25, SYNPO, TIMM13, TNFRSF11B, TP63, TSC22D1, VAV3

Column: 41467_2024_48953_MOESM6_ESM.xlsx-Table_S3-2-Unnamed_54
Genes (43): ADH5, ART3, ATF6, BHLHE40, BIRC3, CD28, CD36, CENPE, CENPM, COX6C, CTSZ, DDX60, DLG4, ERRFI1, GAS1, HMGCS1, HMGCS2, IFIT1, IL18, ITGB1BP1, JUNB, KIF11, LGALS7, LIF, MGLL, MRPS11, NELFB, NFKBIB, NOTCH2, PAM, PSME1, SERPINH1, SIRT6, SLC10A3, SLC7A5, SLCO1A2, SOD1, SPHK1, SYNCRIP, THY1, UNG, VEGFA, ZNF365

Column: 41467_2024_48953_MOESM6_ESM.xlsx-Table_S3-2-Unnamed_55
Genes (39): ALB, ALDOA, ALDOB, ARFGAP3, ATF4, BARD1, BCL2L2, CCNB2, CX3CL1, DEPDC1, FUCA1, GCDH, GCLM, ICAM1, ID2, IFIT3, IL12RB1, IL4, IRS1, LHX2, MMP1, MRPL35, MRPL9, MT2A, MVK, NCOA4, NCOR2, OSMR, P4HA1, PDCD1LG2, PDK1, PIF1, PTH1R, RHOG, RRP9, SAC3D1, SIRT2, SLC7A5, TLR6

Column: 41467_2024_48953_MOESM6_ESM.xlsx-Table_S3-2-Unnamed_56
Genes (41): ACOX1, ALDOA, BCL10, BLCAP, BLVRA, CALU, CDKN3, CENPF, CLCF1, COX7B, CP, DCBLD2, DHX15, ECSIT, FXYD1, GALC, GLDC, GSDME, IFIT3, ITK, KRT19, MAP3K8, MMP2, NUB1, P4HA2, PA2G4, PDK2, POP4, PRKAR2A, PRPF3, RRAS, RRP12, SCHIP1, SDF2L1, SHE, SLC27A5, SNAP91, TDO2, TIMM10, TOP2A, UGDH

Column: 41467_2024_48953_MOESM6_ESM.xlsx-Table_S3-2-Unnamed_57
Genes (42): BHLHE40, CACNA1A, CITED2, CSTF2, ECHS1, EDN1, EIF4EBP1, FOXC2, HELZ2, HMOX1, IL17RA, INCENP, JUN, KIF15, LPL, MMP11, MMP3, MPZL1, MRAS, MTARC2, NCOR2, PAPOLB, PECR, PEX6, PIKFYVE, PPT1, PRF1, PTPRE, RBSN, REL, RFC4, RNF213, SLBP, SLC22A5, SOCS1, SORD, TLR3, TPI1, TUBB2B, TYR, UTP20, VAMP7

Column: 41467_2024_48953_MOESM6_ESM.xlsx-Table_S3-2-Unnamed_58
Genes (42): ACHE, ACSM3, ADIPOR2, AKT1S1, ASL, CCNG2, COL3A1, CTNNB1, CYP46A1, DCBLD2, DHCR24, EDN2, FJX1, GP9, IL15RA, IL1A, INSIG1, MPPED2, MRPL34, MST1, MT2A, MTF2, NEK2, PABPC1, PDZK1IP1, PNPT1, POLG2, PSEN1, RAB14, RASAL2, RFC5, RPS10, RSU1, SDC3, SDC4, SLC19A1, SLC7A5, SOCS2, SRPRA, SUV39H1, TH, TSC22D1

Column: 41467_2024_48953_MOESM6_ESM.xlsx-Table_S3-2-Unnamed_59
Genes (41): BHLHE40, CDK4, CNP, ECHS1, ECI1, ELN, HELZ2, IDI1, IFIT1, IGSF6, IL15, ITGA2, KAT2B, KRT19, LDHB, LIPE, LTBP1, MAP3K20, MAPT, MERTK, MMP13, NEDD9, ODF1, P4HA1, PAFAH1B1, PAM, PDK4, PENK, POLR3GL, PSEN2, PTGES3, SEMA3B, SGK1, SPHK1, SPHK2, STAT1, STC1, TLR2, TOM1L1, TOP2A, WDR33

Column: 41467_2024_48953_MOESM6_ESM.xlsx-Table_S3-2-Unnamed_60
Genes (41): ABCB4, ACTG1, AGFG1, ALDH6A1, ALDOC, APOE, BHLHE40, BRCA1, BRCA2, BTG3, CD34, CD40, CDK2, CDKN3, DOP1A, ECI2, ENO2, FN1, FSHB, HRC, IFNGR1, IGF1R, IL1B, KLRK1, KRT18, KRT19, LIF, NCOA7, NKIRAS1, NMU, NNT, PRDX5, RFC2, RRP9, SH3BGRL2, STC2, TCP1, TFRC, TNFRSF11B, VWA5A, ZEB1

Column: 41467_2024_48953_MOESM6_ESM.xlsx-Table_S3-2-Unnamed_61
Genes (40): ACHE, ALDOB, AREG, BHLHE40, BRCA1, BRCA2, BTG2, CCNG1, CD36, CDK1, CDK6, CNTRL, CTLA4, DTYMK, EDC4, EIF2AK2, ENO2, GNL3, GSTM4, LDHA, LPAR1, MAPT, MMP10, MMP12, MMP9, MPZL2, NCBP2, P4HA2, PAX4, PLAT, SCP2, SLC25A4, STAT2, TGFA, TLR1, TMEM97, TNFSF10, VPS45, VWA5A, ZC3H14

Column: 41467_2024_48953_MOESM6_ESM.xlsx-Table_S3-2-Unnamed_62
Genes (41): ABCB1, ADIG, ALDOA, ATP5MG, BAG3, BST2, BTG1, CALR, CAMK4, CCL25, CD3G, CENPN, CMKLR1, CTCF, EFEMP1, ENO3, FASLG, FDXR, FLII, GNG12, GP2, HMGCR, ID2, IFNGR2, KIF1B, KRT15, LAT2, MAP4K2, MAP6, MMP15, NME1, NMI, NR4A1, PCSK1N, PTPRE, RFC3, TAL1, THY1, USO1, VLDLR, YTHDC1

Column: 41467_2024_48953_MOESM6_ESM.xlsx-Table_S3-2-Unnamed_63
Genes (38): ADIPOQ, ALDOA, ATP5MF, BMPR1B, CALR, CAP1, CD1D, GNAI1, GPI, GPX4, HACL1, ICAM1, IL13RA2, IL1A, IL1B, KIF11, KRT13, LDHC, MMP14, MRPL23, NCOA3, NFIL3, NR1I2, OAS1, PSMC3IP, PTGES3, RAB9A, RGS4, SAT1, SDC4, SEC31A, SIRT2, SPTBN1, STAT3, STC2, TFF3, THY1, TIMP3

Column: 41467_2024_48953_MOESM6_ESM.xlsx-Table_S3-2-Unnamed_64
Genes (41): ADH7, AEBP1, ATP6V1G1, BBOX1, BST2, CD3E, CEP57, CITED2, EEF1E1, GJA1, GNAS, GP9, GPR18, GPRC5B, GSK3B, IL18R1, INHBE, JUP, KLKB1, LDHA, LITAF, MAP4K3, NME3, PABPC4, PALS1, PAX3, PPP3R1, QSOX1, RAD51AP1, RAD51C, RANBP10, RARA, RPS14, SGK1, SNX9, SULT1A1, SUV39H1, TCP11, TFF1, TM7SF2, VPS4B

Column: 41467_2024_48953_MOESM6_ESM.xlsx-Table_S3-2-Unnamed_65
Genes (40): ADH4, AREG, BTG1, CCR4, CD3D, CDKN2C, CFHR2, CSRP3, DLGAP5, EDF1, GPI, GPRC5C, GSTM3, GYPB, HSPA9, HSPH1, IDI1, IL17RB, IRF1, LGALS3, LHPP, MMP11, MOCS2, NIPBL, NQO2, PABPC1, PEX1, PNPT1, PPT1, RAP2B, RASGRP1, SERPINA1, SSR3, SYK, TFF1, TIMP1, TK1, TLR3, TOP2A, YWHAB

Column: 41467_2024_48953_MOESM6_ESM.xlsx-Table_S3-2-Unnamed_66
Genes (41): ACE, ANKRD2, APOM, ARF1, ATP6V0E1, B4GALT1, BTG2, CAP2, CD40, CTSS, EBP, ELF1, FUS, GYPA, H2AJ, ICOS, ID2, IDE, IL15, IL4I1, KIF15, LDHA, LGALS3, LYAR, MAP1S, MDH2, MMP10, MYD88, NME4, NPC1, PRKAR2B, QSOX1, RET, SDC3, SGK1, SOCS3, SORBS3, SSPN, TG, TMPRSS6, TYR

Column: 41467_2024_48953_MOESM6_ESM.xlsx-Table_S3-2-Unnamed_67
Genes (39): ATP5PF, BCKDHB, BTG2, C1QBP, CAB39L, CBS, CD36, CLDN16, CYP7B1, DLGAP5, EGLN3, EHHADH, FDXR, FOXC1, HSPA5, HTR7, IFNGR1, IL10RA, IL32, IL7, KLK1, KLK2, KRT17, LIMA1, LTBR, PANX1, PRDX6, RAB5A, RASAL2, RFC4, RPN1, SDC4, SERPINA3, SOCS1, SORBS2, TF, TLR8, UGDH, ZWINT

Column: 41467_2024_48953_MOESM6_ESM.xlsx-Table_S3-2-Unnamed_68
Genes (39): ABCB9, ABHD2, ADAM12, ANKH, ASNS, ATAD2, BRCA2, CCNG1, CCT4, DHCR24, DYNLL2, EBP, ELOVL6, GRPEL1, GSTO1, GYPC, ID2, IL2RA, IRF2, LGALS1, MAPKAP1, MDH2, MEFV, MMP15, MTX2, MYOT, NME1, NMI, PCSK9, PDHA2, RET, RIPK2, SDCCAG8, SEC22B, STC1, TEAD4, TJP1, TNFAIP8, WDR37

Column: 41467_2024_48953_MOESM6_ESM.xlsx-Table_S3-2-Unnamed_69
Genes (41): ABHD2, ADAM15, ADM, ANXA2, AVL9, BGN, BMP6, BST2, BTG3, CCT3, CDKN2C, COQ8A, CTCF, CTSV, CYP11B2, DGAT1, DHRS3, EBI3, EIF2AK3, ENDOD1, GART, HBB, HMOX1, IRF9, ITPR2, LTB, MDH2, MMP14, MYO9B, NFIL3, NPY5R, NQO1, NSDHL, PGAM1, POLA1, SERPINA6, TDO2, TIMP1, UROD, VAMP3, VLDLR

Column: 41467_2024_48953_MOESM6_ESM.xlsx-Table_S3-2-Unnamed_70
Genes (40): ADGRL4, ADM, ALCAM, ATP5PD, ATP6V1B1, BMP1, CCR5, CLTC, COL4A1, CTSS, DUSP1, GRB2, HELLS, HRG, HSD11B2, IGSF3, IRF7, KRT15, MCCC1, MEF2A, NPM1, PGAM2, PMAIP1, POLA2, PPAT, PTPN21, RANBP9, RAPGEF6, SERPINA1, SERPINB2, SERPINB6, SLC7A1, SLC7A11, STC2, STRBP, SULT1B1, TAOK2, TAX1BP3, UROD, WIPI1

Column: 41467_2024_48953_MOESM6_ESM.xlsx-Table_S3-2-Unnamed_71
Genes (41): ACOX2, ADA, ADAM19, ADIPOR2, ANXA4, ATP5PB, BMF, CCT2, COL4A2, COQ8A, CRB3, ELMOD3, FARP1, FBXO6, FOXC1, FPR1, GCH1, GLUL, GNGT2, GYPE, HMOX1, HOXC10, HSPA2, IFNAR1, IL18BP, MAOA, MEF2D, MLH1, NFX1, PIK3R3, PXMP2, RDH11, SERPINA3, SOCS5, TMPRSS2, TMPRSS3, TPST1, TUBB2A, UBA7, VAMP4, VLDLR

Column: 41467_2024_48953_MOESM6_ESM.xlsx-Table_S3-2-Unnamed_72
Genes (39): ABHD2, ABHD6, ACAA2, ACACA, AGO4, AMIGO1, ANGPTL4, APOA1, AREG, BDNF, BET1, BRAF, BRS3, CCNE1, CD40, CD44, CDKN2A, CTSO, FMOD, GMPR, GUSB, H2AC25, HBD, HLA-DQA1, IFNGR2, IQGAP2, ISOC1, JUNB, MRPS22, PBK, RANBP1, SEPTIN9, SLC7A1, SQOR, SVIL, TFF2, TNFSF10, TPH1, VEGFA
